Paper: PMC3480675
Source: Rummagene, which extracts columns of genes from supplementary tables. Genes are given as human symbols even where the study used another organism, and not in the table's order.

Column: ECAM2012-969476.nxml--gene_symbol
Caption: online database (http://www.ncbi.nlm.nih.gov/gene), our results indicate that 13 hypermethylated genes were demethylated after treatment (**Table 6**)  Demethylated genes profiles after treatmentWNT8B2.69E − 07E2F31.15E − 05PIAS32.08E − 04FASLGLHX9TRAF3PIK3R2
Genes (7): PIAS3, TRAF3, PIK3R2, WNT8B, LHX9, E2F3, FASLG
